Paper: PMC11709094
Gene lists read by software from the paper's tables and supplementary files (Rummagene). Names were converted to human gene symbols, whatever the organism studied; row order is not kept.

Column: ACEL-24-e14367-s001.xlsx-Table_S2_-_qPCR_Primers-Unnamed_1
Genes (34): ADAM15, AKR1B1, ANGPTL4, AREG, BAX, CCL2, CEBPB, CTNNB1, CXCL1, CXCL10, CXCL14, CXCL8, DKK1, EREG, FGF2, HMGB1, IGFBP2, IGFBP3, IGFBP4, IGFBP5, IGFBP7, IL12A, IL1B, IL6, LOX, MMP1, MMP2, MMP3, PLAUR, SERPINE1, TCEAL1, TIMP1, TIMP3, VAMP7
